Source: Rummagene, which extracts columns of genes from supplementary tables. Genes are given as human symbols even where the study used another organism, and not in the table's order.

Genes (5): MROH2B, C7, MC3R, ZNF521, CNTN4
Column: mmc8.xlsx-S7-Blood_Cell_Conditional_Laten-Unnamed_13

Genes (9): GPR146, MOGAT2, NR1H3, TNFRSF13B, PCSK9, CPT1A, TOMM40L, NTAN1, SLCO1B1
Column: mmc16.xlsx-S15-NMR_Fine-mapping-Unnamed_16

Paper: PMC12143322
